Paper: PMC5994286
Gene lists read by software from the paper's tables and supplementary files (Rummagene). Names were converted to human gene symbols, whatever the organism studied; row order is not kept.

Column: OMCL2018-9647809.nxml--Genes
Caption: 5.0 (Premier Biosoft, Palo Alto, CA, USA). The sequences of primers were listed in **Table 1**  Primers used in this studyTNF-αMCP-1IL-1βIL-6IL-10IL-18GAPDH
Genes (6): CCL2, GAPDH, IL10, IL18, IL1B, IL6
